Source: Rummagene, which extracts columns of genes from supplementary tables. Genes are given as human symbols even where the study used another organism, and not in the table's order.

Genes (22): DHX36, DHX57, ELAVL1, HNRNPA1, HNRNPA3, HNRNPAB, HNRNPD, HNRNPU, IGF2BP1, IGF2BP3, ILF2, LIN28B, NPM1, NUCLEOLIN, PLRG1, SPATS2L, STAU1, STRBP, TOE1, YTHDC2, ZC3H11A, ZC3HAV1
Column: ppat.1006593.s007.xlsx-Sheet1-IL-6_3_UTR_previously_identified_RNP_Muller_et_al_PLoS_Path_2015
Caption: for the IL-6 3’ UTR and were similarly associated with the GADD45B 3’ UTR (**S2 Table**)  List of proteins identified by ChIRP-MS that are in common with previously identified SRE-binding proteins [27].(XLSX)  Click here for additional data file

Genes (315): ACIN1, ACLY, ACTA1, ACTA2, ACTB, ACTC1, ACTG1, ACTG2, ADAR, AHCY, ALB, ALDH18A1, ALDOA, ANXA2, ATP1A1, ATP6V1A, BAZ1A, BAZ2A, BCLAF1, CAPRIN1, CCAR1, CCAR2, CCT2, CCT3, CCT4, CCT5, CCT6A, CCT7, CCT8, CELF1, CHD4, CHMP2B, CHTOP, CKAP4, CKB, CLASP2, CLTC, COPB1, CPSF6, CPSF7, CSE1L, DAZAP1, DBN1, DCD, DCTN1, DDX1, DDX17, DDX21, DDX23, DDX39A, DDX39B, DDX3X, DDX3Y, DDX42, DDX5, DDX50, DEK, DHX15, DHX9, DIS3, DKC1, DNM1L, DNM2, DYNC1H1, EEF1A1, EEF1D, EEF1G, EEF2, EFTUD2, EIF3A, EIF3H, EIF4A1, EIF4A2, EIF4B, EIF4G1, ELAVL1, ENAH, ENO1, EPB41L2, EPRS1, EWSR1, FASN, FKBP4, FLNA, FLNB, FMC1-LUC7L2, FUBP1, FUBP3, FUS, G3BP1, GAPDH, GATAD2A, GATAD2B, GOLIM4, GPI, GTF2I, H2AJ, H2AX, HCFC1, HEATR1, HMGB3, HNRNPA0, HNRNPA1, HNRNPA2B1, HNRNPA3, HNRNPAB, HNRNPC, HNRNPD, HNRNPF, HNRNPH1, HNRNPH3, HNRNPK, HNRNPL, HNRNPM, HNRNPR, HNRNPU, HNRNPUL2, HP1BP3, IGF2BP1, ILF2, ILF3, IMMT, IRS4, KAT7, KHDRBS1, KHSRP, KPNA2, KPNB1, KRT14, KRT6B, KRT7, KRT8, LDHB, LMNA, LMNB1, LMNB2, LRPPRC, LRRC47, LUC7L, LUC7L2, MAP4, MATR3, MCM2, MCM3, MCM6, MCM7, MCM8, MDC1, MKI67, MSH2, MTA2, MTHFD1, MYBBP1A, MYH11, MYH9, NAP1L4, NASP, NAT10, NOL6, NOLC1, NONO, NOP2, NOP56, NOP58, NPM1, NUCLEOLIN, NUDC, NUMA1, NUP155, NUP205, NUP214, NUP93, PABPC1, PARP1, PCBP1, PCBP2, PCBP3, PDCD11, PDCD6IP, PDIA3, PDIA6, PDS5A, PDS5B, PGK1, PHGDH, PKM, PLCG1, PNN, POLR2A, POTEF, PPIA, PPM1G, PPP1CA, PRKDC, PRMT1, PRPF4, PRPF6, PRPF8, PRPH, PSIP1, PSMD2, PTBP1, PUF60, RAB1B, RANBP2, RANGAP1, RARS1, RAVER1, RBBP4, RBBP7, RBM14, RBM28, RBM33, RBM39, RBMX, RBMXL1, RCC1, RECQL, RIF1, ROCK1, ROS1, RPL29, RPL8, RPS27A, RPSA, RRBP1, RRP1, RRP15, RSL1D1, RUVBL1, RUVBL2, SAFB, SAFB2, SERBP1, SF1, SF3A1, SF3A2, SF3B1, SF3B2, SF3B3, SFPQ, SHMT2, SMARCA1, SMARCA4, SMARCA5, SMARCC1, SMC1A, SMC2, SND1, SNRNP200, SNRNP70, SNRPD1, SPTBN1, SRP54, SRRM1, SRRM2, SRRT, SRSF1, SRSF2, SRSF6, SRSF7, SRSF8, ST13, STIP1, SUMO2, SUMO3, SUMO4, SUPT16H, SUPT5H, SYNCRIP, TAF15, TARDBP, TCOF1, TCP1, THRAP3, TKT, TLN1, TMPO, TOP1, TOP2A, TOP2B, TPI1, TPR, TRAP1, TRIM28, TSR1, TTN, TUBA1A, TUBA1B, TUBA1C, TUBB, TUBB3, TUBB4B, TUFM, TXN, U2AF1, UBA1, UBA52, UBB, UBC, UBQLN2, UNC45A, USO1, VCL, VIM, VPS13B, XRCC5, XRCC6, YBX1, YWHAE, YWHAQ, YWHAZ, ZFR, ZNF326, ZNF638
Column: ppat.1006593.s006.xlsx-ChIRP_MS-PREY
Caption: **S1 Table**  List of proteins identified by ChIRP-MS.Proteins in bold were in common between the IL-6 and GADD45B 3’ UTR datasets. Background proteins found in the control ChIRP-MS runs with probes were filtered out together with common contaminants.(XLSX)  Click here for additional data file

Paper: PMC5589255
